Source: Rummagene, which extracts columns of genes from supplementary tables. Genes are given as human symbols even where the study used another organism, and not in the table's order.

Genes (130): MAML1 COL13A1 SLC43A2 MROH2B MYBBP1A KCNE4 MLPH PAX5 NFE2L3 TENM2 PGF PEX10 MPV17 PADI2 NAT9 PDZD2 HHIP SYT14 CCDC68 SRP9 GARNL3 CCDC190 HEMK2 ETV1 JAK2 TNFAIP2 APIP ZNF625 PCSK9 AKR1B15 PPL MAP4K1 LAG3 CPB1 RAB27B MCAM KRTAP12-4 LRRK2 CTRC SPON2 CCDC81 KRT17 GJA5 DAZAP2 AKR1B10 CLIC3 NREP TMEM178B CSGALNACT1 ANTXR2 MFN2 MEIG1 FGL2 IL33R ETV5 PPM1H KCNJ1 TNFSF4 KCNMB4 RGCC NME5 GK3 TFPI2 AKR1C1 KRT14 THSD7A PTPRC NRP1 ZC3H12D CD44 MASP1 MMP1 SORD PMCH CNOT3 ODAD1 CD163L1 MT1F SRGAP3 SLC17A6 DUSP4 MOBP RGS2 CCDC3 ZNF665 SVIL ZNF600 PLPP1 ACTA2 TNFAIP3 SLC5A1 TP53I11 ICAM1 LIPG PRUNE2 HMGA2 PLAT HMGA1 HOMER2 KRT16 MEX3A CYCS ANGPTL4 MYO3A ADGRL4 P4HA3 RASSF8 PFDN4 FAM167A AKR1C8 ACSM2A SYT12 PPP1R12B MYH10 ORMDL3 CD86 FGD6 CFAP263 NAV3 OVCH2 GIN1 CXCL6 ELN ARMCX4 SOCS2 SEMA5B ANO9 FGF1 C3 CAPN3
Column: IRNF_A_1758722_SM1864.xlsx-SP-1_VS_CON-1_差异筛选noncoding-GeneSymbol
Caption: Supplemental Material  Click here for additional data file

Genes (298): OSM ACKR3 AKR1B10 SSTR1 RNF166 APCDD1L AADAC SEMA6D CDC7 TMEM61 PCSK9 SRP9 EYA4 BTN1A1 EXOC3L1 CD244 LRRK2 LRRC8C PLAT TMEM63B TENM2 AKR1B15 CBLN2 ZNF625 STEAP1 MOBP KDR NOS1 MAP3K7CL P2RY2 ACTG2 KCNMB4 TYR RGS17 QKI DCHS2 TWIST1 CYCS ANTXR2 NREP CDK18 CTAG2 MAGEA6 PRAME ACTA2 ICAM5 DUSP4 TNFAIP2 KIT CIROZ TIPE3 PGF OR5V1 IRAG1 PDZD2 HMGA2 CAPZA2 HHIP ELN SLC5A1 NTRK3 DNER RAC2 CX3CL1 AUTS2 CPSF4L NMNAT2 GPR3 CXCL12 FRY CELSR3 KCNQ4 BMX LAG3 RAMP1 PPFIBP2 SLC43A2 PLPP1 SRRM3 ZC3H12D NFE2L3 SPNS3 TRPV4 ADGRL4 NINJ2 CCDC190 GNA15 PFDN4 OTULINL MEX3A C3 ECSCR ADAMTSL1 CFAP263 ITLN2 RGS19 CSTL1 FAM167A TDRD10 RGS2 SEMA5B USP20 NUMA1 MT1F TRIOBP NPR3 ID1 MILR1 GPR143 ARSF RASSF8 PPIAL4G CNN1 GIN1 SOX3 SLC2A5 CYP3A4 RNASEL CSRP2 F2RL1 EMCN TMEM132C SLC14A1 CNKSR1 PCDHB16 IL6 STX1A IRAK2 FRMD4B DMKN GALNT4 PPM1H OGN HSPA6 EBI3 ADRB3 DCK TNFSF4 PHLDA1 OR2B6 TLR3 TFPI2 DUSP6 CNOT3 MASP1 CCDC81 KLHDC8A LZTS1 SCUBE3 NRP1 DUSP3 DNAH17 SVIL OXTR NTM CXCL8 SYT14 TBX3 TCF7L2 DPP6 ALPK3 KLHDC7A PTPRB CHRNA3 UPB1 CTRC OR1L6 EXTL1 PLXNA4 HAS2 LCA5L DHFR2 RAB27B CHST6 PCOLCE2 REEP1 THSD7A OR4A15 FGL2 WDR89 KIF17 CCDC68 MLPH IRS1 ANGPTL4 KRTAP12-4 SLC45A2 CXCL6 JAK2 TP53I11 KRT16 SPON2 CHIA HMGA1 FLNA AKR1C1 ODAD1 FXYD3 ETV1 VASH2 NRP2 PADI2 CSGALNACT1 DUOX2 CORO2B STRA6 MYO3A CEMIP CPB1 GJA5 PTPRC AKR1C4 LIPG SOST TMEM178B PML MMP1 RGCC SRGAP3 KRTAP10-4 TJP3 IL33 CXCL2 TMEM200A CACNA1F NDOR1 CLIC3 IL1B OR5P2 LMO2 TM6SF1 SHOX SOX17 MAP3K3 ANO9 HTR2B RPS17 CHST11 LAMC2 GSTA2 JPH2 ZNF676 PIGM FGF1 PHTF1 MCAM CASP12 CCDC102B ZNF665 E2F7 MAP4K1 TWSG1 ACOT11 IL1A PMCH LDB3 SBSPON G0S2 ST8SIA1 USP26 MYH10 KRT18 SYT12 KIAA1549L GRTP1 ICAM1 CEP170 TNFAIP3 FGD6 DMAC1 CIT KASH5 KIF4A COL13A1 PTGS2 KRT17 CCDC3 NT5E GARNL3 HTR3E P4HA3 PLAU DAZAP2 HLA-DQB1 LILRA3 KIF14 IGFBP5 SCGB1A1 KRT14 MMP10 OR5P3 PRUNE2 STAP2 PPL PLA2G2A PTPRZ1 LAMB3 PLA2G4A
Column: IRNF_A_1758722_SM1865.xlsx-SP-1_VS_CON-1_差异筛选coding-GeneSymbol
Caption: Supplemental Material  Click here for additional data file

Paper: PMC7269060
